Paper: PMC11661134
Source: Rummagene, which extracts columns of genes from supplementary tables. Genes are given as human symbols even where the study used another organism, and not in the table's order.

Column: 12935_2024_Article_3572.nxml-Table_1-Gene
Genes (9): SLC31A1 PDHA1 LIAS DLAT LIPT1 ATP7B ATP7A FDX1 CDKN2A
